Paper: PMC5473983
Source: Rummagene, which extracts columns of genes from supplementary tables. Genes are given as human symbols even where the study used another organism, and not in the table's order.

Column: 12885_2017_Article_3417.nxml--Unnamed_0
Caption: For the 21 effector genes that we measured (Fig. 2 and Table **3**)  Differential expression of effector genes in ovarian and fallopian tube cellsEffector genesDifference in medians against normal cells (P-value)CDH1CDH3CDH11CRB3LLGL2OCLNCLDN7SFNPPLEVA1EpCAMTSPAN1PATJSCELSH3YL1PKP3TMEM30BMAL2MUC1MUC16HE4
Genes (20): MUC16, TSPAN1, CLDN7, CDC50B, MPZL2, CDH11, MUC1, PKP3, WFDC2, LLGL2, PATJ, MAL2, SH3YL1, SCEL, CRB3, CDH3, CDH1, SFN, OCLN, PPL
